Paper: PMC12803994
Source: Rummagene, which extracts columns of genes from supplementary tables. Genes are given as human symbols even where the study used another organism, and not in the table's order.

Column: mmc1.docx-4-Primer
Genes (8): CD68 CD34 ARG1 PF4 PECAM1 CCL2 GAPDH IL10
